Source: Rummagene, which extracts columns of genes from supplementary tables. Genes are given as human symbols even where the study used another organism, and not in the table's order.

Genes (19): ABCA1 ABCA12 ABCB9 ACSL1 ACSL4 APOA2 BACH1 CANX HMOX1 IDE IL12A IRS2 LDLR LRP12 LRP8 NR0B2 SRF TBP VLDLR
Column: v1.xml-Table_3-Predicted_targets

Paper: PMC4698210
